Paper: PMC12288259
Gene lists read by software from the paper's tables and supplementary files (Rummagene). Names were converted to human gene symbols, whatever the organism studied; row order is not kept.

Column: 40001_2025_Article_2941.nxml-Table_2-Variable
Genes (16): IL3, IL4, MUC1, CCL4, IL10, IL13, CCL2, IL2, MUC16, MMP2, MMP13, CCL5, IL5, CX3CL1, IL6, MMP9
